Paper: PMC11395462
Gene lists read by software from the paper's tables and supplementary files (Rummagene). Names were converted to human gene symbols, whatever the organism studied; row order is not kept.

Column: ijms-25-09682.nxml-Table_1-Gene_Symbol
Genes (25): APBA1, APBA2, CHRNA4, DRD2, DRD3, DRD4, GDNF, GRIN2B, GRIN2D, GRM5, HTR1A, HTR1B, HTR1D, HTR1E, HTR2B, HTR2C, HTR3B, HTR3C, INS, MAOA, MAOB, NGF, RELA, SLC6A2, SLC6A3

Column: ijms-25-09682.nxml-Table_3-Gene_Symbol
Genes (25): ABCA1, ACE, AGTR1, APBB1, CACNA1A, CACNA1C, CACNA1D, CACNA2D1, CACNA2D2, CACNB2, CACNB3, CACNG6, CALM1, CREB1, DPP4, GRIN2A, GRIN2C, HTR3A, NOS1, POMC, PPARG, S100B, SLC18A1, SNAP25, SV2A
